Paper: PMC9569338
Gene lists read by software from the paper's tables and supplementary files (Rummagene). Names were converted to human gene symbols, whatever the organism studied; row order is not kept.

Column: 41598_2022_21026_MOESM2_ESM.xlsx-Sheet1-Protein
Caption: resulting in a protein list that consist of 446 members (Fig. 4C, Supplementary Table **1**)  Supplementary Information 2
Genes (446): GTF2H4, TNNC2, LSP1, MNAT1, E2F5, TOB2, GTF2E1, GTF2H3, TAB2, CCP110, NDEL1, SLC35E3, IRF7, ABCA1, LSM7, SRSF5, DPYSL2, PAK3, SRSF3, MAPK7, ERC1, UBC, RPTOR, SCN1A, CDK5R1, SRPK2, CDK9, DCAF1, NFKBIB, ADCY5, PDE4B, RNPS1, ERCC6L, DLG4, RASGRF1, ACACA, ARHGEF11, KCNMB1, USP39, CIB1, NPPA, RNF8, ZBP1, SF3B5, PRKACB, KCNQ2, NDC80, HIPK1, CCNI, RGS2, MAP2K1, PPP2R5C, GIT2, AKAP1, RBM39, MAP3K7, DYRK2, AXIN1, CCNA1, RBL2, KATNA1, FOXG1, KSR1, AP1S2, CDK6, FAM53C, RPS27A, RPS6KA2, KRAS, BUB1B, RANBP9, S100B, CDK2, CAMKK2, CCNB1, PRKAG3, MAP3K14, PRP4K, KYAT3, PKMYT1, SIRT2, CDKN2B, PKIA, RASSF5, SNRNP200, CHEK2, CASP8, UBA52, UBE2I, GUCY1A1, CDK4, NCF1, GRIN2B, PNN, RBL1, PAK4, CCNY, RPS6KA3, PHLPP2, RB1, CCNT1, MAPK3, TIAM1, PLK3, RBM25, CKS1B, PRKACA, GLRA2, TRAF2, LIMK1, SRSF2, FOXM1, PAK5, MAP3K5, STYX, IKBKB, CDKN1B, SSH1, CDC25A, CDC42, SART1, KATNAL1, CCNB2, NFKBIA, RAC1, CDC25B, DAXX, MTOR, FOXO1, PRKACG, RPS6KA4, IRAG1, CHUK, PBK, ERCC2, GUCY1B1, NFKB2, PLK1, CEP78, TNFRSF10B, NUP107, PDE4D, NCK1, POLR2A, CLK2, ERCC3, PRKG1, WEE1, PDPK1, RHOB, PLN, U2AF2, GTF2H5, DDX46, PRPF6, U2AF1, PCBD2, RRAGB, VASP, RBM42, LGALS16, PRPF8, LEP, NCK2, RHOA, PPARG, ARHGEF6, LZTS2, ARHGDIA, STK11, MAPK1, CENPE, RPS6KA1, BIRC2, NKX2-5, HMBOX1, TNFRSF10A, PPP2R5D, CDK7, CDK5, GNAS, GTF2E2, MDM2, ITPR1, MAPK14, CDKN2D, LGALS3, PRPF38A, CCND1, CREB1, KIF20A, NFKB1, TROAP, TRADD, PPP1R14A, ATF4, CKS2, BAD, SNRPB, CDK14, PRPF4, RICTOR, CSNK1D, FAS, XIAP, TSC2, TNF, HGF, TRAF3, CCNE1, PDE5A, MGAT4C, EID2, LCK, PSMD10, NTNG1, MYT1, RNF169, GADD45A, YWHAH, BIRC3, LSM3, AKT1, GSK3B, GTF2H1, KCNT1, LIN52, AKT1S1, FADD, PRKAR1B, GRIN2A, RPS6KA5, RHOC, TP53, ADCY8, SRSF1, AKAP9, DNMT1, FLNA, NCAPG, TICAM1, PRPF3, C10orf71, E2F3, ATM, GTF2B, ADCY6, CDK5R2, CEP192, PKN3, HSP90AA1, MDM4, PRC1, NLK, ODR4, RCAN1, ECT2, RIPK1, CDC14A, KIF23, TRAF6, E2F2, FASLG, CDKN1A, RRAGA, SNRPF, PRKAG1, PRKAA2, LSM2, TNFSF10, PIK3C3, SRC, CIRBP, PTPN13, CCNYL1, PEBP1, EFTUD2, SNRNP70, EP300, CCNB3, ARHGEF7, LRRC4C, CDC20, CFLAR, TNFRSF1A, PRKAR1A, CDKN2C, CCDC180, AURKA, NRIP2, PPP2R5A, PIN1, TTK, BECN1, PRKCE, FBXO5, GTF2I, PCBD1, RAC2, CBFB, STIL, GAB1, RYR2, CDK1, PRKAR2A, BTRC, PRKAG2, GTF2H2, BORA, TDRD7, PKN1, DDB1, MECP2, PCDH10, LSM6, PPP2CA, YWHAE, FOXO6, SNRNP27, SASS6, PRPF31, SUSD4, CENPU, PAK1, KCNMB4, PXN, CCNA2, SAXO6, LUC7L3, RAP1GAP2, TP53INP1, PPEF1, CLEC4M, MET, RUNX1, TSC1, MSH5, PPP1R12A, MYD88, RAF1, DYRK4, LUC7L, RIPK3, CCNH, IKBKG, ACIN1, UBB, BUB1, FBXW11, CDKL5, PPP1CA, HNF1A, CEBPA, SRSF4, PRKAB1, SRSF6, NES, MAD2L1, MAP3K19, AKT3, PTPRM, PRKAB2, SRF, TBXA2R, PTK2B, MAPT, PPP2R5B, RELA, TNNI1, SNU13, RBM23, DCAF7, PRKAR2B, RAI2, CCND3, PKN2, CPAP, CEBPB, FGFR2, PPARGC1A, YWHAZ, PLK4, ASTN1, CDKN2A, CDC6, KCNMB3, SF3B1, AKAP14, LSM4, SNRNP40, CTTN, RPS6KA6, PCNT, PPP1R1B, CDC37, DYRK1B, CTNNB1, FHL3, KCNMA1, DDX23, HRAS, KMT2A, PFKFB1, PHLPP1, CEP135, ATR, CD209, HIPK2, PCNA, GRB2, CEP152, NHS, JUN, CABLES1, PRKCQ, ASPM, RELB, TP73, CCND2, TBP, TAB1, FOXO3, GUCY1A2, CDC25C, CDC5L, PML, NRAS, RAC3, GATA4, BCL10, SIAH1, PAGE4, RHEB, SUMO1, KEAP1, MLKL, CDK17, UBR5, MEFV, MLST8, KIF11, SCN2A, GIT1, STXBP1, PCDH19, EIF2B5
